Paper: PMC11210462
Source: Rummagene, which extracts columns of genes from supplementary tables. Genes are given as human symbols even where the study used another organism, and not in the table's order.

Column: peerj-12-17629-s003.docx-0-Gene
Genes (5): AKAP12, CALB2, CCN1, CD274, MEIS2
